Paper: PMC7131892 (part 154 of 222)
Gene lists read by software from the paper's tables and supplementary files (Rummagene). Names were converted to human gene symbols, whatever the organism studied; row order is not kept.

Column: NIHMS1554664-supplement-Sup_DataSet_4.xlsx-GO_MS_AB-Unnamed_50
Genes (151): ABCD4, ABHD17A, ACKR1, ADCYAP1R1, ADGRG1, ADIPOQ, ADNP, ADORA2A, AFAP1L2, AFMID, AHI1, AIPL1, ALDH1A1, ANAPC15, AP4E1, APC2, APOBEC3C, AQP1, AQP6, ARAP3, ARHGEF39, ARL6IP5, ATP1B2, BCAS3, BIRC7, BMF, C1QBP, CALR, CAMK1, CCL1, CD1B, CD86, CDC20, CDC6, CDKN1B, CEACAM6, CENPE, CEP97, CHI3L1, CLASP1, CNOT12, COIL, COL6A1, COX17, CTH, CYP2E1, DAZAP1, DICER1, DLX5, DNMT3A, EDF1, EPHX2, FGF12, FGF4, FKBP1A, FZR1, GABRA2, GNAS, GRB10, GSTK1, GTF2F1, GYPC, HAUS2, HHEX, HIF1A, HSPA8, IGF2BP1, IL2RA, INPP5K, ISYNA1, ITCH, KCNK1, KLF4, LMNA, LPIN2, LRRC51, MAP3K5, MAP4K1, MCOLN1, MMS19, MRPL35, MSX1, MTOR, MYH1, NECTIN1, NEFH, NEK11, NNT, NPY2R, NR2F2, NRAP, NRP1, NUMA1, NUP155, NUP62, OLFM1, ONECUT1, PDE1B, PHKG1, PIK3R2, PLA2G3, POLK, POMGNT2, PPARD, PRKACA, PRPF18, PSMC1, RARA, RBPJ, REST, RIOK3, RPS15, RTCB, S1PR1, SDCBP, SIRT4, SLC1A5, SLC24A1, SLC26A6, SLC26A9, SLC9A2, SMAD7, SMARCD2, SNRPA, SNTA1, SNX16, SNX18, STXBP5L, SUN2, SYNPO2L, TARDBP, TBC1D5, TERF1, TGFB3, TLR2, TMED7, TMEM109, TNPO1, TRAPPC1, TRIP6, TRPM2, TUBG1, UBE2V1, VANGL2, WNT9B, XBP1, YTHDC1, ZMYND8, ZNF462, ZNRF3, ZSCAN10

Column: NIHMS1554664-supplement-Sup_DataSet_4.xlsx-GO_MS_AB-Unnamed_51
Genes (148): ACP5, AGT, AGXT2, AKAP8, AMBRA1, APOB, AQP1, AVP, BIN1, CDC23, CDC25C, CDKN1A, CDKN1B, CEACAM6, CHMP4B, COL8A1, DAPL1, DNAAF10, DNAJB1, DNAJC3, DNAJC4, DOCK2, DYNC2LI1, EEA1, EEFSEC, ELMOD3, EPHB2, ETFBKMT, EYA4, FBXO7, FCER1G, FOXP1, FSHB, FXYD1, G6PC1, GABRA5, GADD45B, GCKR, GLI3, GLYCTK, GNA11, GSDMD, GSK3A, HERC5, HMGB1, HNF4A, HNRNPU, HOXA1, JAK1, KAT2A, KCNA1, KIF1C, KIF21A, KIF23, KIF24, LIN28A, LOXL2, LRP2, LTC4S, MAGEL2, MCFD2, MESP1, MIB2, MTHFD1L, MUC4, MYH3, NAPSA, NCBP2, NEK2, NFKB1, NKX2-3, NOP53, NPPB, NUBP2, OLFM4, OSBPL8, OXT, P2RX5, P2RX7, PABPC1L, PARVA, PCDH10, PDLIM1, PGM2L1, PIH1D1, PKD2L2, PLA2G1B, PLCB1, PLCB3, POLR3H, POU4F2, PPT1, PRKACA, PRKRIP1, PTHLH, PTK2B, PTPN22, RAE1, RANGAP1, RDX, RIPK1, RIT2, RNF31, ROBO1, ROCK2, RPP40, SARDH, SEC31A, SENP1, SERPINE1, SLC16A8, SLC29A1, SLC2A5, SLC5A5, SLC8A2, SLC9A1, SLC9A4, SLIT2, SMAD3, SNCA, SNRPD1, SNX27, SPAG5, SPEG, SRI, SRSF7, SULT1A1, SYVN1, TARBP2, TCF21, TGFBR2, THOC1, TMEM64, TNNC1, TRAPPC12, TRIB3, TRIM16, TRIM25, TRIM32, TRIP11, TUBE1, UBB, UCP1, VILL, WT1, XRCC3, ZFP36, ZNF385A

Column: NIHMS1554664-supplement-Sup_DataSet_4.xlsx-GO_MS_AB-Unnamed_52
Genes (143): ADCY4, AFF4, ALDOA, ALKBH1, AMIGO2, ANXA2, AP2M1, ARHGAP20, ATP12A, ATP1B1, ATP8B3, BCR, BMPR2, CAB39, CCND1, CCT6B, CDIP1, CEACAM5, CEBPG, CENPF, CHRNA6, CHST11, CLN8, CORO1A, CPEB4, CPPED1, DAO, DBH, DDT, DDX1, DIRAS3, DLG1, DLL4, DYNC1H1, DYNLT1, EDEM1, EFHC1, EHD4, EIF5A, ELAVL4, EP300, ERCC2, EXTL2, FBXO5, FGFR1, FMN2, FRG1, GABRR2, GATA3, GBGT1, GCKR, GLRB, GNAI2, GSK3A, GSTM2, HAUS2, HAVCR2, HCN4, HEYL, HOXA5, IFT52, IGF2, IL17A, IL17D, IL36R, INO80, IQGAP2, ITGA6, ITGB3, JPH4, KEAP1, KIFC3, KLB, LHX2, MAPK3, MARK2, MOGAT3, MSX2, MTCH1, MYC, NCOR1, NKX2-1, NLRC5, NOTCH1, NOX4, NR2C1, NSD2, P2RX7, PBX3, PDZD7, PER2, PHKB, PIK3CA, PKD2, PRKCB, PSEN1, RAB3GAP1, RAF1, RBBP8, RNF13, ROBO2, RXFP2, SCFD1, SCPEP1, SDR16C5, SEC24B, SEC61B, SEH1L, SERPINF2, SIX4, SLC1A1, SLC25A17, SLC9A9, SMAD2, SMCHD1, SMG7, SNRPB2, SOBP, SPEF1, SRPK1, SRRM2, SRSF7, SULT1A2, SUMO1, SYNDIG1, SYNJ2BP, SYNPO2, TGFB1, THY1, TLN1, TMEM230, TNFSF18, TP53, TRIB3, TRIM54, TRIM6, TSC2, UBAP1L, UBIAD1, VPS4A, YWHAQ, ZBTB1, ZC3H12A

Column: NIHMS1554664-supplement-Sup_DataSet_4.xlsx-GO_MS_AB-Unnamed_53
Genes (134): ADAP2, AGO4, AKT1, APCS, APOB, ARHGAP17, ARHGAP26, ARL6IP5, ATF4, ATP1B1, BHLHE41, BMF, CAPN3, CAV1, CCNYL1, CD226, CDC40, CDC7, CDH24, CEP290, CHRD, CLIC5, CMTM6, CRH, CST9L, CTCF, DAB2IP, DBH, DICER1, EEF2K, EMC7, EPB41L2, ERAL1, ERAP1, ERRFI1, EYA1, EZR, FAM162A, FAT4, FOLR1, FOXC2, GATA3, GHR, GNAS, GRM6, GSTA1, HAMP, HMGA2, HSPD1, INPP5K, IPO11, IPPK, IRS1, KASH5, KAT2A, KCNC1, KIF11, KIF1A, KIF3B, KIF5A, KLHL22, KPNB1, LEPR, LRAT, MAP3K7, MED10, MED25, MEOX2, MGST2, MIOS, MLH1, MPV17, MYO1F, NFKBIA, NKX3-1, NPAS2, OSM, P2RX7, PACRG, PAK1, PANX1, PITX2, PLAGL1, PLCG1, PLEKHA4, POLR2C, PPARGC1A, PPIE, PRKAA1, PRKAG2, PSEN1, PTGIS, PTPRC, PYCARD, RALGPS1, RBKS, RGS2, RPH3A, SIGLEC15, SKI, SLC10A1, SLC11A2, SLC25A11, SLC46A1, SLC6A3, SLC8A1, SMG7, SORBS1, SPRY2, SRSF11, ST8SIA6, STK10, SULT1C2, SYNPO, TELO2, THBS1, TLR1, TMED9, TNFSF11, TOX3, TP63, TPP1, TRAPPC3L, TTK, TUBB2A, TUBGCP4, UBQLN1, VPS33A, WFIKKN2, WNT7B, YAP1, YWHAH, ZC3H12A, ZNF639

Column: NIHMS1554664-supplement-Sup_DataSet_4.xlsx-GO_MS_AB-Unnamed_54
Genes (140): ADRA2A, AHR, AIMP2, AIP, ALPK1, ANK3, ARHGAP18, ARHGEF39, ATP1B2, ATP6V1A, BBC3, BLVRB, BMP7, BPNT2, CAB39, CACNA1S, CASQ1, CCNL1, CCT7, CCT8, CD2, CD55, CDH11, CEP43, CLTC, CLU, CORO1C, CPSF3, CSK, CST3, CYP27B1, DAP3, DCT, DMPK, DNAJC28, DSTYK, DUSP1, EDN3, EGF, EIF2AK4, ERAP2, EXT2, EZR, FAF2, FGF2, FGF21, FIGNL1, FOLR2, FOLR3, FRMD4A, GABRG2, GCK, GLI3, GNB1, GSDME, GSTA2, GTF2H1, HAND2, HES5, HNRNPC, HRH3, IFT38, IK, IL1B, INHBA, INMT, IPO11, ITPKB, KDM5A, KIF11, KIF20B, KIF2C, LEF1, LEMD3, MAPK1, MAPRE1, MAPT, MED6, NEUROD1, NFE2L2, NKX2-1, NOG, NRP1, NUP88, OTOF, PCNP, PDGFA, PELO, PEX14, PGAM1, PGM2, PHF21A, PKN1, PLRG1, POLR2C, POLR3A, PRDM16, PRORP, PTK2B, RBM22, RC3H1, RELA, RPAIN, RSL1D1, SCAMP1, SDCBP, SIRT4, SKP1, SLC22A17, SLC23A2, SLC24A3, SLC37A2, SLC39A4, SLC6A4, SLPI, SNAI1, SPAG5, SPICE1, SPX, SRC, SRSF11, STAT3, STK4, STX1B, SYNPO2, TAF1C, TJP1, TLR6, TNNI3K, TOP3B, TRIP4, TRPA1, TUBB2B, UNC13D, UNC5B, VASP, VPS36, VPS4A, WBP11, YIF1A

Column: NIHMS1554664-supplement-Sup_DataSet_4.xlsx-GO_MS_AB-Unnamed_55
Genes (138): AAAS, ABCA2, ACTN4, AGRP, AGT, AGXT, ANXA7, AP3B2, ARHGAP9, ARNT, ATP6V1B1, BBS2, BGLAP, BIN1, BRIP1, CALM2, CAMSAP3, CCL7, CCN2, CD27, CDH13, CENPE, CGN, CHERP, CHMP4C, CPEB4, CPSF3, CST4, CTDSP2, DCTN5, DECR1, DENND4C, DERL1, DLL1, DMC1, DNAJB2, DPH2, DRD3, ECD, EDAR, EDN1, EEF1G, EPAS1, EPS15, FABP4, GALK1, GLE1, GLI1, GSK3B, GTF2H1, HAUS3, HAX1, HES5, HHEX, HSP90AB1, HSPA8, HYAL1, INO80, IQSEC1, KCNN4, KIF26B, KL, KLF2, KLHL22, LEF1, LEP, LGR5, LHX2, LIMK1, LOXL2, MAG, MAP3K12, MAP3K13, MAZ, MEN1, MGAT5, MLH1, MLLT1, MSX1, MT3, MTMR9, MTRR, NCOR1, NDC80, NEK3, NFKBIB, NOS1, NPY5R, NR1D2, NTSR1, OGFOD2, PARK7, PDGFB, PFN1, PLCD1, PPM1F, PRPF8, RAB3A, RAB3IP, RAD1, RAE1, RASSF2, RFC3, ROBO2, RPS7, SACK1D, SAMHD1, SCYL1, SEPHS1, SERPINA1, SFRP1, SH3PXD2B, SIRT1, SLAMF1, SLC16A6, SLC39A12, SLC4A5, SLC9A1, SMAD2, SPDYA, TAF1C, TGFB1, TGFB2, THBS4, THY1, TOP2A, TRAPPC6B, TRIM25, TRPM3, TRPV4, TSC1, TUBGCP4, TWIST1, UBE2L6, UGP2, VAPB, WASF1, WDR7

Column: NIHMS1554664-supplement-Sup_DataSet_4.xlsx-GO_MS_AB-Unnamed_56
Genes (136): ABHD17B, ABHD17C, ACTR2, ADCYAP1R1, ARPC3, ASF1A, ATF2, AVP, BAX, BRF2, CACNA2D1, CASP3, CASQ2, CAT, CCL2, CCL20, CCNT2, CCT8, CDKN2D, CHMP5, CIDEA, CLCN3, CLYBL, CNOT1, CR2, CSDC2, CSGALNACT2, CSNK1D, CSNK2A1, DDIT3, DHX35, DOT1L, DPY19L4, DYNLT1, EDNRB, EGFR, ERN1, EXOC7, F5, FBH1, FERMT1, FRS3, GADD45A, GATA3, GATA4, GLE1, GREB1L, GRXCR1, GSDMD, HMBS, HSP90AB1, HSPE1, ITGB3, KAT2A, KCNQ4, KDELR3, KIF21A, KLB, MACROH2A1, MAEA, MAPK1, MAVS, MDM2, MET, MKKS, MRPL44, MYH14, MYLK3, NECTIN4, NFE2L2, NLRP4, NODAL, NOTCH2, NUAK1, NUP43, NUP98, P2RX5, PARP1, PDIA3, PML, POU2AF1, POU3F3, PPM1E, PPP1R13L, PPP2CB, PPP2R1A, PREX1, PRKCI, PRMT7, PROP1, PSMC5, PYHIN1, RAC2, RALGDS, RAPGEF2, RARA, RBM22, RELA, RNF185, RUNX2, SART1, SESTD1, SH3BP1, SH3GLB1, SI, SLC17A6, SLC22A4, SLC6A1, SLIT2, SMAD7, SNCA, SPAG6, SPG11, SPPL2A, STAU1, SUCO, SUN1, TAB1, TADA3, TANC1, TBX20, TGFB1I1, THBS1, TICAM1, TLR4, TMPRSS3, TRPC1, TRPM4, UBE2S, UNC5B, USP33, VAPA, VDR, VMA22, WFDC2, ZFYVE1

Column: NIHMS1554664-supplement-Sup_DataSet_4.xlsx-GO_MS_AB-Unnamed_57
Genes (134): AJUBA, ALKBH5, ARHGAP12, ARHGAP26, ARHGAP40, ASXL1, B3GNT2, BCL10, BLOC1S6, C1QTNF2, CAMTA2, CAPZB, CCL24, CCL8, CCN3, CCNH, CD40, CD46, CDC73, CDH18, CHERP, CHMP4B, CORIN, E2F5, EDN2, EID2, ENY2, EPHA4, ESYT1, EXOC1, FGF8, FGF9, FKBP1B, FKBP6, FOXO3, FRMD6, GATA2, GEM, GMCL1, GSK3A, HAUS6, HEY1, HEY2, HNRNPA1, HSPA2, HUS1, IFI16, IFNG, IL1B, IL1R2, KATNAL1, KATNB1, KCNB1, KCNN1, KCTD9, KIF5A, KLHL42, KNCN, LGR4, MAPK1, MARK3, MARS1, MED26, MMP14, MRPS9, MYF5, NDUFS7, NF2, NFE2L2, NPTN, NR5A1, NUP43, OPRD1, OXT, PDPK1, PDPR, PDS5B, PIH1D1, PLK1, POLR2C, POLR2I, POR, PPARD, PPARGC1A, PRDM5, PRKAA1, PSEN1, RAB4A, RBM4, REL, REM2, RNF8, RPS6KB1, SEC24D, SEPTIN4, SERPINB6, SIRT1, SLC22A5, SLC25A19, SLC2A9, SLC34A1, SMAD4, SMAD7, SNAP23, SNAP29, SNCA, SNRPE, SNX10, SNX15, SPINT3, SPOCK2, SPRY1, SPTBN5, SRPRA, SRRT, SSC5D, SSUH2, ST3GAL2, STEAP2, STRC, STUB1, SULF1, SUN2, TALDO1, TBC1D20, TIMM50, TM6SF2, TNFAIP2, TTC28, TULP1, TWF2, UGGT1, VPS37B, WNT5A

Column: NIHMS1554664-supplement-Sup_DataSet_4.xlsx-GO_MS_AB-Unnamed_58
Genes (132): ABCB10, ABHD13, ADCY3, ADIPOQ, ADORA2A, AKAP9, AKT1, ANGEL2, ARHGAP42, AURKA, AXL, AZI2, B4GALT5, BARHL1, BAX, BCL6, BMP4, CAMK2D, CASP9, CCL1, CCN1, CDK5RAP3, CDK6, CEBPB, CEP128, COMT, CSF3, CYP11B2, DEPDC5, DNAH3, DOK5, DPYSL2, DUSP2, EDEM3, EDF1, ENY2, EPPIN, ERCC2, ESAM, EVL, FAM89B, FITM1, FMN1, FMNL2, FYTTD1, FZD5, GAD1, GEMIN2, GRIN3B, GTF2H2, GTF2H3, HAS2, HEXIM2, HIRA, HLF, HMGCS1, HOXA9, IL1B, IL1R1, KCNA7, KCNJ5, KIFC3, KLC3, KLF4, KPNA3, MAD2L2, MAP1LC3B, MAP2, MAP2K7, MAPRE3, MFN2, MPL, MRPL50, MTMR2, NDEL1, NEURL1, NOS3, NUP107, OSR1, PARD6A, PDLIM4, PHLDB2, PINK1, PITPNM1, PITX2, PKD2, PSD2, PTGES3, PTH, PTPN1, PTPRC, PTPRS, PYCARD, RAB11A, RAC1, RASGEF1B, RBCK1, RECQL5, RNF38, RPS3, RPTOR, RSAD2, RUVBL2, SACK1D, SCLT1, SF3B2, SH3GLB1, SHH, SLC1A2, SLC26A4, SLC32A1, SLC41A1, SLC9A8, SLC9C2, SMARCA4, SMOX, SNRNP35, SPRY2, SPTBN2, TANK, TBC1D20, TGFB1, TLR2, TNNC1, TOR1A, TPM1, TRAPPC4, TSPO, URI1, USB1, VMA12, WASL

Column: NIHMS1554664-supplement-Sup_DataSet_4.xlsx-GO_MS_AB-Unnamed_59
Genes (130): ACTA1, ACTR3, ADAMTS16, ADCYAP1R1, ADRA1A, ALG8, ANK2, AP1B1, AP1S3, APOBEC3A, APP, ARHGAP18, BIRC7, BMP2, CAV1, CCL2, CCL7, CCR7, CD1D, CDC20, CDH22, CDT1, CERS4, CKB, CKS1B, CLTC, CTSF, CTSH, CTTNBP2NL, DAND5, DCUN1D4, DENND1A, DHX9, DKK1, DMRT1, DNAJB5, DOCK4, DYNC1I1, DYRK1B, EARS2, EDEM2, EML2, F2R, FBXO6, FLOT2, FOXO3, FOXP1, FRS3, FSD1, FYTTD1, GFPT1, GNB3, HAND2, HIF1A, HNRNPA2B1, IDH2, IFI16, IL36R, INO80, INS, INSR, ITGB2, JDP2, KAT5, KCNJ3, KHSRP, KIF2C, KLF4, KMO, MAPK14, MED25, MEN1, MESP1, MKNK1, MRPL15, MT3, MYC, MYH14, NEK7, NPAT, NUP50, NUTF2, P2RX5, P2RY1, PANK2, PCM1, PF4V1, PFN3, PHKG2, PLPPR2, POLR1F, PPP3CB, PRDM4, PRPF39, RANGAP1, REN, RIOK3, RP1, RPA3, RTN1, SEH1L, SFRP2, SLC15A3, SLC22A6, SLC25A15, SLC26A3, SLC9A5, SNX5, SORBS1, ST8SIA4, STK11, STX1B, SV2A, SYT10, TBC1D2B, TJP1, TPH1, TRAF2, UACA, USP14, UVRAG, VAV1, VDR, VRK1, WDR35, WDR36, WEE1, WNT9A, YAP1, ZFP36L1

Column: NIHMS1554664-supplement-Sup_DataSet_4.xlsx-GO_MS_AB-Unnamed_60
Genes (127): AAAS, ABCC6, ACTR3C, AGTR1, AKT1, ALDH1A2, ALDH1A3, ANGPTL3, ANK2, APOBEC3F, ARL2BP, ASIC2, ASS1, ATF2, ATM, ATP1A1, BBC3, BCL11B, BCL9L, BDKRB1, CBARP, CCNE2, CDC14A, CENPT, CHERP, CHMP5, CHN1, CHRNB2, CLU, CPN1, CRB2, CTBP2, DDX39A, DDX5, DERL3, DNAH11, DNAJC3, DNMT3A, DSCC1, DTX2, DYNLT1, E2F3, E2F8, EIF2S1, ELK3, EXOC3L4, FGFBP1, FICD, FKBP1B, FUS, GAB1, GCM1, GNAO1, H2AZ2, HAUS1, HMGB2, HNRNPA2B1, HSPB1, HSPD1, ITGA5, KCNA5, KCNJ8, KCNK1, KIF16B, KLHL3, KMO, KPTN, LHCGR, MED26, MFN2, MIS12, MKKS, MMP9, MOK, MOS, MTARC2, MTFMT, NDRG1, NDUFAF1, NEK2, NIPBL, NLRP10, NSFL1C, OAZ3, PCDH15, PIAS4, PINK1, PNOC, PPM1B, PPM1D, PPP1R3B, PPP1R9B, PPP2R1A, RAB23, RAE1, RARS1, RASAL1, RBPJ, RPLP1, RTF1, S100A10, SCN2B, SEC13, SEC24C, SECISBP2, SF3B3, SFRP1, SHC3, SIRT1, SLC26A6, SLC27A2, SLC38A7, SLC67A1, ST6GALNAC6, STARD9, STK24, STK3, SYK, TBC1D16, TICAM1, TOM1, TP53, TPI1, TRIM65, WDR33, WFS1, YAP1

Column: NIHMS1554664-supplement-Sup_DataSet_4.xlsx-GO_MS_AB-Unnamed_61
Genes (126): ABCG5, ACTL7B, ADORA1, AJUBA, ANAPC5, ANXA4, APOE, ARG1, B3GALNT2, B3GNT4, BMP7, BST1, CAMK2G, CD226, CD27, CD79A, CDIP1, CENPF, CFL1, COG8, CORIN, CTCF, CTH, CTNNAL1, CYP27C1, DCTN1, DDB2, DDX39A, DHH, DHX32, DIDO1, DNAJA4, DYNC1H1, EGR1, EIF2AK1, EIF2AK4, EOMES, EZH2, FBXW7, FLT1, FOXC2, FXYD2, GLOD4, GLRB, GNPTAB, GRIA2, GRIN3B, HAUS6, HAX1, HEY1, HNRNPU, IFNA8, IFT56, IKBKB, IMP4, ITPR1, LPAR1, MAJIN, MAPK1, MCCC2, MED16, MED23, MTMR9, MYH1, MYL3, NANOG, NDC80, NECAP2, NEFM, NFKBIA, NOTCH1, NUP188, OSR1, OTOR, P2RY1, PAFAH1B3, PEX7, PHF13, PIGK, PIK3CA, POLR2I, PON3, PPARGC1A, PPP1R37, PRKAA2, PRKAG2, PRPF40A, PTH, PTK2B, REM1, RHOH, RIPK3, RIT2, RNPS1, RPAP1, SCD, SCN2A, SECISBP2L, SELENOS, SETX, SFN, SFRP2, SIRT3, SIX3, SKOR1, SLC11A2, SLC7A6, SMO, SNAP29, SRSF6, STK17B, SULF1, SYNGR1, TET1, TF, TLR3, TRPV6, TSC2, TULP1, UCP2, USP46, VPS4A, WASF3, ZC3HC1, ZNF85, ZW10

Column: NIHMS1554664-supplement-Sup_DataSet_4.xlsx-GO_MS_AB-Unnamed_62
Genes (128): ABCG5, ABITRAM, ADAMTSL2, ADD3, AFG3L2, AKR1C1, ALKBH5, AP3S2, ARL6, ATP6V1D, B3GNT8, B4GALNT2, BCL2L11, BIRC2, CACNA1C, CALCA, CALM2, CCNT1, CCNT2, CCSAP, CDC14B, CDC25B, CDC73, CDH12, CDK5R1, CGAS, CPEB1, CRTC1, CSF3, CUL4A, DCAF1, DNAI3, DNM2, EFL1, ELANE, ERI1, EVPL, EZR, FAM89B, FBP1, FGD5, FKBP1A, FOLR2, FOSL1, FOXO3, GAS2L1, GATA6, GCH1, GYS2, HAND1, HAUS1, HNRNPD, HPS4, HSP90AB1, HSPB1, IFI30, IL2, IQSEC3, KCNJ2, KLC3, KLHL3, KLHL42, LAMA5, LHX2, LIME1, LIMK1, LSR, LYPLAL1, MAEA, MAPK3, MDM2, MTOR, MYH10, MYH3, NABP2, NOL3, NOP53, NPY5R, NR5A2, NRXN2, NSD1, NTSR1, NUP153, NUP155, OAZ1, PICK1, PLA2G4B, POLR1E, POLR1F, PTGIS, PTK2B, PTPRZ1, RALB, RASGRP1, RASSF2, RFX4, RWDD3, SCN7A, SCP2, SEC14L2, SIX1, SLC52A1, SLC6A12, SLC7A5, SNF8, SNX10, SP4, SPG21, SRSF6, STAG1, TBC1D5, TBX20, TCF7L2, THBS1, TMCO1, TRAPPC12, TRAPPC8, TRIM5, TRPM4, TRPS1, TYRO3, UBE2I, VPS16, WNT9B, ZBTB17, ZFPM1, ZNF205, ZPR1

Column: NIHMS1554664-supplement-Sup_DataSet_4.xlsx-GO_MS_AB-Unnamed_63
Genes (122): ADAM15, ADM, AGAP5, AKR1C3, ANGPT1, APBA1, AQP9, ARL6IP5, ASPN, ATF6, AURKA, BAX, BCL6, BRCA2, BUD31, CALM3, CAMK2D, CARD14, CARTPT, CAV1, CBL, CCDC88A, CCL22, CCND1, CCR6, CD80, CDC23, CDC37, CDK4, CDKN2D, CENPF, CEP104, CHRNA2, DAB2, DDC, DDX5, DGKQ, DYNLL2, E2F3, EIF4A3, EPM2AIP1, FGF5, FGG, FOXO1, FSD1, FXYD6, FZD2, GCH1, GEMIN2, GJA1, GPAM, GPLD1, GSK3B, HSP90AB1, HTR2A, IL10RA, ILF3, INA, JAG1, KIF11, KIF26B, KIF3B, KIF5A, LDLRAP1, LEF1, LEMD3, LLGL1, MCOLN1, MMACHC, MVD, NEFH, NLRP3, NPTN, NR2F2, NUP50, NUP85, OBSL1, P2RX7, PALD1, PFDN2, PFN1, PLS1, PRAME, PRDM16, PTGIS, RAB11A, REV1, RNF152, RPL41, SARS2, SASH1, SCRIB, SIRT1, SLC34A1, SLC38A1, SLC6A5, SMARCA2, SMURF1, SOX17, SOX9, STARD9, SUB1, SWAP70, SYK, SYNGR1, TAF10, TAF6, TEX261, TH, TIAM1, TRIM22, TSPO, TWIST1, UBE2B, UBR5, URI1, VCP, VTI1B, WDR12, WFS1, WNT4, ZNF580

Column: NIHMS1554664-supplement-Sup_DataSet_4.xlsx-GO_MS_AB-Unnamed_64
Genes (121): AAAS, ACOX1, AKAP1, AKAP9, ANK3, APC, APOB, APP, ARHGAP21, ARHGEF11, B3GNT3, BIRC2, CACNA1H, CACNA2D1, CAMK2D, CAMKK2, CAV3, CBLIF, CCL17, CCR4, CDC37L1, CDT1, CHMP3, CHMP6, CHRNA10, CLIP3, CMTM6, COPG2, COPS5, CORO1A, DCTPP1, DNAH3, DNALI1, DUSP6, EDF1, ENAM, EPM2A, FAT3, FBXO5, FGB, FGD5, FLT3, FXYD2, GTF3C2, HELLS, HEXIM1, HMGCL, HMOX1, HSPB1, HSPD1, HUS1, IGF2, JAK2, KASH5, KAT2A, KIF26B, KLF2, KPNA1, KRAS, LEO1, LNPK, LRFN3, MAPRE1, MDK, MDM2, MGAT5B, MRPL24, MT3, MTF2, NACC2, NCOR1, NECTIN1, NECTIN2, NR2E1, OBSL1, OCA2, OIP5, OXT, PCP2, PDGFB, PER2, PIF1, PML, PPP3CB, PTGIS, PTPRO, RAB13, RAPGEF1, RIDA, RNASEH2A, RXRA, S100A9, SETX, SIRT5, SKOR2, SLAIN2, SLC18A2, SLC1A1, SLC3A2, SLC8B1, SLCO1B3, SQSTM1, SRPK1, STAT6, SYMPK, SYNE4, TESK1, TGFB1, THBS4, TIAM1, TLR9, TM9SF1, TPX2, TRIM9, ULK2, UPK3A, USO1, VPS26B, VPS4B, WAC, XPO1

Column: NIHMS1554664-supplement-Sup_DataSet_4.xlsx-GO_MS_AB-Unnamed_65
Genes (121): ABCA8, ACSL3, ADIPOR1, AKT1, AMBRA1, APOE, ARHGEF3, ARL2BP, ATP2B2, AVPR1A, AXIN1, BAG2, BICD1, BIRC5, CAPRIN2, CASP3, CBL, CBX5, CD244, CDKN1A, CNTN2, CNTNAP1, CRP, CSRP3, CTNNB1, CYLD, DIAPH1, DMGDH, DRD3, DVL1, DYNC1I1, DYSF, ECT2, EEF1A2, EPG5, EPO, ERCC2, EXT1, FANCD2, FGF1, FGF9, FKBP1A, GPD1, GSTO1, GSTZ1, GTF2H1, HCN4, HDAC5, HERPUD2, HEYL, HIF3A, HNRNPH3, HSP90AB1, ID3, INCA1, IQGAP1, IRAK2, ITGB4, KIF6, KPNB1, LILRA2, MAP3K4, MAST2, MESP1, MIEF1, MINPP1, MLC1, MRPL9, MTA2, MYH14, MYH2, MYLK4, MYOCD, NCAPH, NCOR2, NKX2-5, NOP53, NUP210L, NUP214, PASK, PCDH12, PCID2, PDLIM1, PKD2L1, PPP1R17, PRR12, RAB18, RABEP2, RACGAP1, RET, RHBDD1, RNASEH2B, RNF41, RPL15, RRS1, SACK1D, SHPK, SHQ1, SLC17A7, SLC26A8, SLC30A1, SLC9A1, SLF2, STARD13, STX5, SUB1, SYNJ1, TAF1B, TCN1, TET2, TF, TFAM, TIAM1, TICRR, TRMT1, TRPV4, UBA52, UPP1, UTP4, VTI1B, XPA

Column: NIHMS1554664-supplement-Sup_DataSet_4.xlsx-GO_MS_AB-Unnamed_66
Genes (121): ADRA2A, AKAP8, APOBEC1, ARHGAP12, ARID5A, ARL6IP1, ARPC3, ARRDC3, BCO2, BST2, CACNA1D, CBLB, CCL25, CCNK, CCT6A, CDK5RAP3, CEMIP, CHMP5, CHRM3, CKAP5, CLIP2, CLOCK, CUX2, DAGLA, DBNL, DCHS1, DDIT4, DNAI3, DSTN, DUSP1, EIF4A3, ENHO, EPAS1, FGF17, FOXP1, GAS2L1, GATA3, GDNF, GJA1, GTPBP4, HIF1A, HM13, HNRNPM, HP1BP3, ICAM1, IL1B, IRS2, ITPK1, KAT2B, KIF27, KLF4, LHPP, LRIT1, LRP4, LY9, MAPK3, MAST2, MEIOC, METTL14, MICU1, MIMS2, MLC1, MUC3A, MYC, MYH1, NCOA7, NFIC, NKX3-1, NLRP12, NME8, NOG, NR3C1, NUP214, OPTN, P3H1, PARP4, PDPN, PEX19, PLEK, POLR2D, POLR3D, POP4, PRKCG, PYCARD, RANBP1, RAPGEF2, RASGRF2, RFK, RIC8A, RIMS4, SAP18, SAPCD2, SEM1, SERPINE1, SFRP2, SHH, SIRT1, SLC16A10, SLC1A6, SLC24A4, SMAD3, SNX5, SPICE1, SRC, SRP9, SUPT6H, TIMM10, TMEM38B, TNNI3, TNPO2, TP53, TRAPPC8, TSHZ3, TSPAN15, TTBK1, TUBA3E, UBTF, VAV3, VPS11, ZMYND15, ZPBP2

Column: NIHMS1554664-supplement-Sup_DataSet_4.xlsx-GO_MS_AB-Unnamed_67
Genes (119): ADCY8, AGTPBP1, AIF1L, AKAP9, AKR1C3, AKT2, ANK3, AP2A1, AP2M1, APOBEC1, ARHGAP42, ATF2, AURKC, BAX, BCL9, BLM, BRCA2, CD36, CDH16, CDK5R1, CDKN1B, CFAP36, CHD4, CHI3L1, CHMP2A, CORO1C, CRADD, CSK, CTNNB1, DNAJB12, DNAJC5, DNM1, DOCK2, DPAGT1, DRC9, DUSP3, DYNC1H1, DYRK1A, EGFR, EIF2AK1, FBL, GNGT1, GOT1, GPLD1, HMGA2, INTS3, KCNA5, KIF2C, KIF7, MAP1LC3A, MAP9, MCOLN1, MED13, MRPS5, MSTO1, MTMR4, MYH3, MYO1G, NTS, NTSR1, NUDC, NUP188, P2RX7, PAX3, PEA15, PEX14, PEX5L, PFKFB4, PFN1, PIK3R2, PLCB1, POLR2E, PPM1A, PREX1, PRKAG2, PRNP, PSAT1, PSKH2, PSMD8, RAB11A, RAB3B, RDX, RELA, RNF2, RNF207, ROBO2, ROMO1, RPE, RPE65, RTN4RL2, SEM1, SERPINH1, SHTN1, SLC30A4, SLC4A9, SLC52A3, SNCA, SNRPD3, SORBS2, SOS1, SRC, SRD5A1, STAT3, TEX14, TGFBR2, TNKS, TP53, TRAPPC10, TRPM2, TTC8, TWNK, USP4, VAPB, WASHC2A, WIPI2, WNT10A, XPO7, XYLT1, ZW10

Column: NIHMS1554664-supplement-Sup_DataSet_4.xlsx-GO_MS_AB-Unnamed_68
Genes (120): ABI1, ADAMTS2, ADH5, AGAP2, AICDA, ARID5B, ATF4, ATP1B1, AURKA, AVP, BCO1, BECN1, BPNT2, C1D, C5, CCSER2, CCT5, CHMP4C, CLASP2, CSPP1, CYLC2, DNAJB6, DNER, DRD3, DUSP3, EDAR, ENPP1, EPAS1, FBXL19, FOXO1, FUT9, GBE1, GGA1, GHR, GPR18, GTF2H3, HAUS2, HES5, HMGCS1, HRC, HRH3, HTR1B, IFT20, ILK, IPO7, IRAK2, IRS1, JAG1, JPH4, KAT2A, KCNE2, KCNMA1, KIF26B, KLHDC3, LGI1, LRAT, LRFN1, MACF1, MAEA, MAP3K7, MAPK1, MAPKAPK3, MED31, MRPS28, MYO5B, NLK, NPY2R, NR5A2, NUP62, OBSL1, ONECUT1, OPRD1, P2RY12, PADI2, PARD3, PARP1, PCDH7, PCDHB2, PDLIM5, PEF1, PIK3R4, PINK1, PLEC, PML, POLR2I, POLR2K, PPP2R1A, PRKAR1A, RGS7, RHOH, RHOT1, RIMS4, RNF26, RPS3, SDS, SELENBP1, SERPINB9, SF3A1, SFPQ, SIRT1, SKI, SLC12A7, SLC1A5, SLC8B1, SLC9C1, SMARCD2, SNRNP200, SPRY2, SPTBN4, STK3, THOC6, TM7SF2, TRAF6, TRIM24, TRIM28, TRPA1, TRPV4, VAPA, WDR48, WDTC1

Column: NIHMS1554664-supplement-Sup_DataSet_4.xlsx-GO_MS_AB-Unnamed_69
Genes (118): ABCB9, ADAP2, ADH4, AGT, AKAP13, ANKRD54, ARHGAP1, ASF1A, ASPN, AURKA, BCL2L11, CAMK2G, CAND1, CBARP, CDC34, CDH9, CHORDC1, CLDN7, CLGN, CLSTN1, CPEB4, DCHS1, DNALI1, DPH7, DUS4L, EDN3, EGR2, EIF4E, EPB41, ERCC2, ERCC3, ERCC4, ESYT2, ETS1, FABP3, GLI3, GMCL1, GORASP1, GREM1, HCN3, HECW2, HSPD1, IPO13, JPH1, KANK2, KAT2A, KCNMB4, KIFC2, KLF7, LRRC4, MAP4K1, MEF2D, MICALL1, MTOR, MTX2, MYH1, MYH3, MYLK2, MYO1E, MYOD1, NCOA6, NPR2, NR5A2, NTRK1, NTSR1, NUP210, P2RX4, P2RY1, PARP1, PDE1A, PID1, PINK1, PLXNC1, POMC, PPARGC1A, PPP4C, PRELID1, RAB3A, RAD21L1, RANBP1, RDX, RHOB, RSPH4A, RXRA, SCGB1A1, SEPTIN4, SETD2, SFRP1, SHC1, SHFL, SLC19A3, SLC4A3, SLC7A5, SLC9A1, SMC3, SNF8, SNRPD3, SOX7, SPARC, SRF, SSR1, TAF1A, TFAP2A, TMED3, TNFSF14, TP53, TPX2, TRAP1, TRIAP1, TRIB3, TRPM4, VAC14, VEGFB, VIL1, WASHC5, WEE2, WFS1, ZC3HC1

Column: NIHMS1554664-supplement-Sup_DataSet_4.xlsx-GO_MS_AB-Unnamed_70
Genes (119): ABRAXAS2, ACTR2, AGT, AJUBA, AKT1, ALDH1L2, AMBP, ANXA1, AP1G1, ARF1, ARL6IP1, ATP6V0D1, AURKC, BCL2L2, BPTF, CALM3, CBL, CCAR2, CCND1, CCR7, CD36, CDK1, CEBPA, CHRNA10, CNOT12, CRY2, CUL4A, DCAF1, DDX50, DHX9, DPY19L1, EIF4G1, EIF5A, ERCC2, ESS2, FANCD2, FBXW7, FERMT1, FGFR4, G6PC2, GPD2, GREM1, HAUS4, HESX1, HIP1, HMGCR, HRG, HSPA2, HTR2A, IFNG, INPP4B, JUN, KCNE2, KCNJ10, KIF6, KLF2, KLHL22, LTBP4, MAD2L1BP, MAK, MAP3K5, MCOLN1, MMP14, MMP20, MRPL49, MYH3, MYH6, MYO7A, MYO7B, NACC2, NCOA5, NSFL1C, P2RX1, P2RX6, P4HA1, PARK7, PCDHB1, PCDHB3, PDXP, PLEKHG5, POLDIP3, PPARGC1A, PPP1R3G, PRDM2, PRKD2, PTH, PTK2B, PTPRT, RAD17, RAD51C, RAN, RASA3, RDX, RFX2, SEC61B, SGIP1, SLC17A7, SLC1A1, SLC9A2, SMAD3, SNPH, SOX7, SPTBN1, SPTBN4, SRSF12, STC1, SUN2, TBP, TERB1, TIRAP, TJP1, TNNT3, TOP1, TOP2A, TSPO, UBA7, WDR59, ZFP36L2, ZNF541

Column: NIHMS1554664-supplement-Sup_DataSet_4.xlsx-GO_MS_AB-Unnamed_71
Genes (117): ABHD17A, ABI2, AGT, ANKRD1, APBA1, ARHGAP20, ARHGEF11, ARHGEF18, ATF4, BBC3, BCL11B, BCR, BIRC5, CALM3, CCNK, CCRL2, CHD1, CHEK1, CHRNB2, CILK1, CLCN7, CNOT2, CREB1, CRYAB, CTBP1, CTNNB1, CTNNBIP1, CYCS, DBH, DERL3, DHX40, DROSHA, DTL, DVL1, ECT2, EGLN3, EIF5A, EREG, FBL, FBXO11, FBXO2, FLNC, GALNTL6, GCG, GTF2H1, HEATR3, HIPK3, HOGA1, HSPB1, HTR2B, HTRA2, JAK1, KIF27, KLC2, KLHL10, KPNB1, KRT84, LEF1, LONP2, LPXN, MAP1LC3C, MAP3K7, MRPL39, MTHFS, NHP2, NIPBL, NPLOC4, NXT1, OGG1, OSR1, PARVA, PCDHB5, PDCD4, PDGFB, PDYN, PELO, PEX16, PFKFB3, PINX1, PLK1, PML, PPARGC1A, PPP1R3E, PTPMT1, PTPN1, PTPRM, RASGRP1, RBPJL, RETREG1, RGS2, RTCB, SDHAF2, SFRP2, SGK1, SLC5A7, SLC6A4, SLC9A4, SMAD2, SNU13, SPOCK2, SPTBN4, TAB1, TF, TGFB1, TGFB2, THOC5, TICAM1, TLR4, TM9SF4, TOMM40, TRH, TRIM21, UBQLN4, VPS39, XRN2, ZBTB17, ZFP36L2

Column: NIHMS1554664-supplement-Sup_DataSet_4.xlsx-GO_MS_AB-Unnamed_72
Genes (115): ABCA9, ADCY9, AIP, ARPC5, ATP8A2, BMPR2, BORCS5, CACNA1I, CADM2, CAVIN3, CCT8, CDC6, CEACAM5, CHMP4A, CLTB, CORO1C, CRYAB, CSE1L, CTH, CTNNB1, CXCL13, CXCR4, DNAJB9, DOLK, DPH3, EDNRB, EPB41L5, EPO, FOXRED2, FPGS, FTSJ3, GDNF, GLI1, GOLGA2, GRK2, GRTP1, GTF2H3, GTF3C3, HS1BP3, IGFBP5, IL10, IL18, INS, IRAK3, ITGAV, JPH4, KCNJ3, KDM2B, KIF25, LZTS2, MACROH2A1, MAD2L2, MAPK3, MED21, MLYCD, MPP2, MTA2, MYO1B, MYO1D, NCF4, NET1, NFKBIE, NKX2-2, NME5, NR5A2, NXT1, OXT, PARK7, PARP1, PCDHB6, PEA15, PIK3CG, PITX2, POLR2F, PPP1R9B, PPP2R3C, PRKCA, PRODH2, PTPN5, PTPRQ, RAC2, RANGAP1, RC3H1, RECQL5, RIPK1, RPS6KB1, RTN4IP1, SLC1A4, SLC20A1, SLC24A4, SLC36A4, SOX2, SPG11, SPIN1, SPTA1, SQSTM1, SRC, SRRM1, SUN2, SZT2, TBC1D9B, TERT, TGFB1, TLK2, TNFAIP6, TNFRSF10D, TP53, TRAIP, TRIM5, UNC13A, WASF1, XRN1, ZBTB7B, ZBTB7C, ZFYVE27

Column: NIHMS1554664-supplement-Sup_DataSet_4.xlsx-GO_MS_AB-Unnamed_73
Genes (113): ADIPOR1, ADORA1, AP4S1, ARHGEF3, ARPC2, ATF6, BCCIP, BMP4, C10orf90, CDC20, CDC23, CEP131, CHAC1, CHAF1B, CHMP1B, CLEC11A, COX4I2, CREB1, DDX17, DDX5, DHRS2, DNAJB9, DNHD1, DSCAML1, DUSP16, EEF1B2, FBXW7, FN1, FUT2, GAD2, GEM, GLE1, GOLGA3, GSDME, HAUS4, HDAC3, HIP1R, HNRNPA1, HSPA8, IL6, INIP, INPP5K, INSR, IQGAP1, KAT2B, KCTD13, KCTD17, KDELR1, KIF20A, KIF5A, KIF7, LMF1, MAP3K20, MXI1, MYH8, MYO5C, NEU2, NFIC, NPNT, NPPC, NPTN, NUTF2, OXA1L, PCDHB7, PCK1, PHKG2, PLAU, POU2AF1, PPM1A, PRKAA2, PRKAR1A, PSTPIP1, RAF1, RAP1GDS1, RGS4, RHBDD1, RIPK3, RPS26, RYR3, SAMD8, SCN1A, SEC24C, SETD2, SFN, SIPA1L1, SIX1, SLC25A11, SLC32A1, SLC7A8, SLC8A2, SLC8A3, SLC9A9, SNCG, SRF, SRRM1, SRRM4, STING1, SUFU, SUMO3, TERF1, TLR2, TLR3, TNFAIP1, TNS2, TPCN2, TRPV4, TSC1, TTPA, UPK1A, VASN, VDR, VPS18, WNT7A

Column: NIHMS1554664-supplement-Sup_DataSet_4.xlsx-GO_MS_AB-Unnamed_74
Genes (113): A2M, AARS2, ACER2, ACP4, ADAMTS7, ADCYAP1, AJUBA, ALAD, AOX1, AP3S1, APOC3, ARHGAP17, ATP1A1, AXIN2, BDKRB1, BMPR2, CAMK2D, CAND1, CARD14, CAV2, CCT8, CD81, CDC42SE1, CDK6, CDKN1B, CNN3, CREB1, CREB3L1, CRYAA, CRYAB, CTDSPL, DHX9, DLL4, DNAH2, DNAJB1, DUSP16, DYRK1A, EFHC1, EGR2, EXT1, EZR, F2RL1, FXR1, FZD7, GNPAT, GNPNAT1, GRIK5, HP1BP3, HPN, IL3, ITGB3, KLF4, KPNB1, LEP, LTV1, MAP1A, MAPKAP1, MTDH, MUC20, MYBPH, MYO3A, NCAPG, NDRG4, NECTIN3, NLRP3, NPHP3, NR4A3, NUP85, PCDHB15, PGAM1, PIK3R1, PIP5K1A, POLDIP3, POLR3C, PPARG, PRKACG, PRKAG3, PRKCB, PRR7, PSMD14, PSMD9, PTGES3L-AARSD1, RAE1, RBBP4, RBX1, SAXO6, SELENOS, SLC16A6, SLC16A7, SLC22A17, SLC26A3, SLC30A4, SLC35B2, SLC8A1, SMC3, SOD1, SPART, SPTA1, SQLE, SRRM2, SRSF5, SYNDIG1, TBX2, TNFAIP3, TNKS, TRIM17, UMOD, USF1, USP16, VEGFA, VPS4A, XRCC3, ZFP90

Column: NIHMS1554664-supplement-Sup_DataSet_4.xlsx-GO_MS_AB-Unnamed_75
Genes (111): ACER2, ADCY1, AJUBA, ANAPC15, APCS, ATAD2, BECN1, BIRC2, CACNB3, CAV1, CBX1, CDCA5, CDH4, CDK5RAP3, CNOT12, CNOT6, COMT, CRP, DENND1A, DHX15, DIPK2A, DKKL1, DLD, DLX5, DMTN, DNAH1, EEA1, EEF1A1, EGR1, EIF2S1, EIF4G1, ELK3, EPB42, ESPNL, FGF17, FOXF1, FRS2, FZD5, GAPDH, GNMT, GPR35, GTF2H2, HMGB1, IGF2BP3, IRX1, ISG15, ITGB1BP1, KCNA2, KCNC3, KIF18B, KIFC2, KLF7, LAPTM4B, LDLRAD4, MAP2K6, MED1, MED7, MMAB, MYBPC3, NOD1, NOG, NUP42, P2RX3, PABPN1, PASK, PIDD1, POLR2K, PPARD, PREX1, PRKAA1, PTGES3, PTPN6, RAB13, RARA, RBPJ, RBPJL, RCC1, REL, RSAD2, SGPL1, SGSM2, SH3GLB1, SIPA1, SIPA1L3, SLC25A33, SLC37A3, SLC46A2, SLC8A2, SMARCAD1, SOD1, SRPK1, STOM, SYVN1, TACR1, TANK, TBC1D8, TEKT2, TGFB3, THOC5, TLR4, TMEM65, TNFRSF11A, TNNI3, TRIB3, TRIM9, TRPC4AP, TRPV1, TUFT1, VTI1B, WNT5A, ZBTB7B

Column: NIHMS1554664-supplement-Sup_DataSet_4.xlsx-GO_MS_AB-Unnamed_76
Genes (109): ACTN4, ACTR3, AKT1, ALKBH5, APP, ARAP3, ARHGAP21, ARHGAP45, ATM, ATP6V0A4, BAAT, BCAS3, CACNB2, CAMSAP2, CCNB1, CDC7, CDH5, CDKN1B, CEMIP, CHMP4B, CNOT2, COPG1, CREBL2, CYP11A1, DAPL1, DENND2B, DLGAP5, DNAJB4, DSC2, EDEM1, EFNA1, EGFR, EHD1, EIF4A2, EIF4G1, EZH2, FBXO5, FGFR4, FNIP1, GABARAP, GDF3, GOT2, HAUS6, HAX1, HDAC11, HMOX1, HOOK2, IL1RN, IPO7, IRX2, KAT2A, KIF20A, KIF24, LCK, LGMN, LMBRD1, LPIN1, LRRC4B, MAN1B1, MAPK15, MRPL17, MYCN, NALF1, NAPA, NFKBIA, NHERF1, NKX3-1, NME1, NODAL, NRL, NT5DC3, NTSR1, NUP88, OAZ1, OSR1, PCBP2, PLAGL1, PLCG1, PLEK, PPP1R3B, PRKACG, PSKH1, PSMC6, PTK2B, PTN, RELA, RGS2, RPL23, RPL5, RSAD2, SCN2B, SEPSECS, SF3B1, SFTPD, SLC17A5, SPPL3, SRSF1, STX4, SUB1, SURF6, TAL1, TH, TRERF1, TTK, TUBA1A, USP53, ZC3H12A, ZMAT5, ZNF451

Column: NIHMS1554664-supplement-Sup_DataSet_4.xlsx-GO_MS_AB-Unnamed_77
Genes (107): ADCYAP1, AGTR1, AKT2, AP2A2, AQP3, ARPC1B, ATP6V0A4, BRAF, CADM1, CALM3, CARM1, CASTOR1, CCNC, CCT3, CD180, CDC34, CDKN2B, CEP97, CHEK1, CHRNA4, COL1A1, CPT1A, CST3, CYP1A1, DAB2IP, DAZL, DCPS, DDX19B, DLX1, DNAJB2, DPM3, DYNC2H1, EFHC1, ESYT3, FXYD4, FYCO1, GABRB2, GAD1, GAPDH, GATA5, GLRX, GPR18, HERC4, HMGA2, HMGB1, IL5, INVS, KLC2, LEPR, MAST3, MIXL1, MRPL10, MYB, MYO10, NCOA7, NOD1, NUP214, OGG1, OXTR, P2RX4, PCSK9, PDE12, PDLIM4, PIK3CA, PIN1, PINX1, PLCG2, PSMC1, PTEN, PVALB, RAB3D, RAE1, RAPGEF1, RASA3, RBBP4, RBFOX2, RGS4, RNGTT, RRM1, RWDD3, SCN3B, SDC4, SIPA1, SIX2, SLC10A7, SNX19, SOX9, SPRY1, SRPK2, STK38, SUFU, SYT17, TAF1B, TANC1, TENT4A, TLR2, TLR3, TRAK2, TRAPPC11, TUBA1C, UBR5, UCN, UGT2B28, UNC119, VHL, WDR33, ZFYVE21

Column: NIHMS1554664-supplement-Sup_DataSet_4.xlsx-GO_MS_AB-Unnamed_78
Genes (108): ACADM, AKAP13, AMFR, ANK3, ANKRD1, ANXA11, APC2, ARAP1, AVPR1A, B3GNT3, BAG2, BCL10, BFSP2, BGLAP, BMP4, BNIP3L, BTRC, CASP3, CCL21, CD36, CEP63, CHRND, CNTFR, COPB2, DAG1, DAPK1, DCDC2, DDX6, DNAH3, DNHD1, DNMT1, E2F3, EGLN3, EIF4G1, EPHA4, EPM2AIP1, EPPIN, FBXO5, FERMT1, FGF8, FHL5, FOLR1, FYCO1, GCHFR, GPATCH3, GTF3C4, HDAC1, HOXA3, IK, IQGAP2, KCNMB1, KIF21B, KLHL26, KXD1, MAK, MAP1S, MDFIC, MISP, MKNK2, MRPS18C, MTSS1, MYO6, NACC2, NCBP1, NFKB1, NIPBL, NMI, OR56A1, OTX2, PAM, PARD6B, PCDH9, PEX1, PGAM5, PHF5A, PKMYT1, PPP3CC, PSMB5, PTP4A1, PTPRK, RAB11FIP5, RAD9B, RASSF7, RLBP1, RNF40, SAP30, SKI, SLA2, SLC1A1, SLC1A2, SLC25A16, SLN, STIM1, SYT11, TCF21, TGFB1, TGFBR2, TNFSF4, TRAF6, TYRO3, UBQLN1, UGGT1, UPK3A, VAPA, VAV3, XCL2, YWHAE, ZFP36L1
